Paper: PMC13786920
Gene lists read by software from the paper's tables and supplementary files (Rummagene). Names were converted to human gene symbols, whatever the organism studied; row order is not kept.

Column: ao6c08419_si_001.pdf-0-Sr_no
Genes (17): RPS24, RPS26, RPS13, RPS27, RPS17, RPS29, RPS18, RPS19, RPS5, RPS21, RPS16, RPS20, RPS25, RPS28, RPS15, RPS23, PSMD1
